Paper: PMC3149568
Source: Rummagene, which extracts columns of genes from supplementary tables. Genes are given as human symbols even where the study used another organism, and not in the table's order.

Column: 1755-8794-4-55.nxml--Official_Gene_Symbol
Caption: Table **5**  Table of gene expression signature (GSE5281)SLC16A1PSPHCD44SSTLATS2EP400MALAT1PRKXP1ENOSF1SCAMP1C6orf62MINK1CXCR4MCTP1SLC25A23ZDHHC11UBLCP1HINT3HBBSECISBP2LRGS1XISTINTUCDC42SE1SLC16A6LOC554203LOC728613CYP1B1GFAPRGS4PMP2IGFBP5CTSBPENKUBE3ANEAT1MTPAPASAH2BLOC100190986
Genes (32): CYP1B1, UBE3A, MINK1, C6orf62, MTPAP, RGS1, SLC16A6, SECISBP2L, GFAP, IGFBP5, ZDHHC11, CTSB, RGS4, SCAMP1, CDC42SE1, ENOSF1, INTU, PENK, UBLCP1, SLC25A23, PMP2, SST, HBB, CXCR4, HINT3, LATS2, PSPH, EP400, ASAH2B, SLC16A1, CD44, MCTP1
